Paper: PMC4053777
Gene lists read by software from the paper's tables and supplementary files (Rummagene). Names were converted to human gene symbols, whatever the organism studied; row order is not kept.

Column: gb-2014-15-1-r6-S10.xlsx-senseantisense_txt-Unnamed_1
Caption: subcellular co-localization: DYNLL1 and DYNLL1-AS1, PCBP1 and PCBP1-AS1, and WAC and WAC-AS1 (Additional file **10**)  Additional file 10Table with the results of the antisense lncRNA versus senseprotein-codingtranscript co-localization analysis  Click here for file
Genes (16): DYNLL1, WAC, CTBP1, SBF2, NOP14, NCBP2, ILF3, MMP24, PCBP1, MAFG, PITPNA, MAPKAPK5, SACK1H, OIP5, LIMD1, DHRS4
